Paper: PMC11178399
Source: Rummagene, which extracts columns of genes from supplementary tables. Genes are given as human symbols even where the study used another organism, and not in the table's order.

Column: SCI2024-5553852.nxml-Table_1-Marker
Genes (13): ICAM1, CD44, ALCAM, CD24, PROM1, CXCR4, THY1, ALDH1A1, AQP5, DOCK6, SALL4, ASPM, NANOG
